Source: Rummagene, which extracts columns of genes from supplementary tables. Genes are given as human symbols even where the study used another organism, and not in the table's order.

Genes (11): CCL2 CD163 CD68 CD86 CXCL10 FCGR2A IL10 IRF5 MS4A4A PTGS2 VSIG4
Column: fgene-12-651348.nxml--Gene_marker
Caption: (Table 4 and Figure 6), which also had been verified in the GEPIA database (**Table 5**)  Correlation analysis between GBP1/2/3/4 and related markers of immune cells in LGG (GEPIA)pCD86CD115 (CSF1R)IL10CCL2CD68FCGR2APTGS2IRF5CXCL10CD163VSIG4MS4A4A

Paper: PMC8573089
